Paper: PMC8783046
Source: Rummagene, which extracts columns of genes from supplementary tables. Genes are given as human symbols even where the study used another organism, and not in the table's order.

Column: main.nxml--Unnamed_0
Caption: 70 over standard homology methods, exemplified by Phyre2, was not substantial: 13,059 versus 13,214 (**Table 1**)  AlphaFold database coverage compared to the experimental coverage and the coverage obtained using standard homology-based methods exemplified by our in house program Phyre2.The three-dimensional coordinate files were extracted from the ProteinDataBank (PDB). Phyre2 was used as a representative of homology-based methods. Only Phyre2 models with a confidence score >98% and sequence identity >30% were selected. For AlphaFold models, the residue coverage is presented according to the per-residue pLDDT scoreGeneLDLRAP1SETD2CREBBPARID1ANOTCH1SMARCA4PBRM1BRAFFBXW7VHLRB1LDLRPTENEGFRTP53KRASPCSK9MTORAPOEPIK3R1PIK3CACDKN2ATOTALNF1APCATMSPENAPOBFAT1MLL3MLL2
Genes (29): APC APOB APOE ARID1A ATM BRAF CDKN2A CREBBP EGFR FAT1 FBXW7 KMT2C KRAS LDLR LDLRAP1 MTOR NF1 NOTCH1 PBRM1 PCSK9 PIK3CA PIK3R1 PTEN RB1 SETD2 SMARCA4 SPEN TP53 VHL
